Paper: PMC12664028
Gene lists read by software from the paper's tables and supplementary files (Rummagene). Names were converted to human gene symbols, whatever the organism studied; row order is not kept.

Column: main.nxml-Table_1-Gene_name
Genes (10): PER2 PRG4 NR4A3 DHX32 NR4A1 DIO2 PER3 AGTR1 NPY2R NRG3

Column: main.nxml-Table_2-Gene_name
Genes (9): DACT2 HEXIM1 SLC6A7 NPY2R LRRC34 HBEGF LGR5 PER3 PER2

Column: mmc1.xlsx-Sheet1-Gene_name
Genes (12): PER2 NRG3 DACT2 ACTB PER3 HBEGF SLC6A7 DIO2 NR4A3 HEXIM1 DHX32 LGR5

Column: mmc2.xlsx-Sheet1-HPH-vs-MPH
Genes (106): ANGPTL4 NOX1 SCUBE3 NTN3 SLC6A1 SUZ12 FASN AQP1 HOXB4 GLP2R GALNT15 HSPA4L TRIM2 DIO2 PENK RGS19 DNASE1L3 CNNM1 NPY2R SESN1 AGTR1 TRMT44 NRG3 GPR37L1 MFSD6L GCM1 PRKAG2 ADAMTSL2 TRIM50 NAV1 LTBP2 HSPA2 HOXA5 LHFPL5 MYRIP SPTBN5 RFX2 ACTG2 ACACB PACSIN1 SYTL4 EGR1 PPWD1 PER3 IVNS1ABP ACVRL1 NR4A1 CFAP45 HSPA5 RHBDF1 INSIG1 HOXB5 BAG3 DHX32 DNAJA1 AKR1D1 LACTBL1 NR4A3 AGTPBP1 PLVAP TMCO4 FAT3 HSP90AA1 SHROOM3 P4HA2 MAP3K1 PLCD3 PLS1 OTUD1 CKS2 HSPH1 FAT4 HELT HSPA8 CHD7 ZNF831 ACOX3 PPP4R4 SOSTDC1 TIMP4 APLNR WNK2 EDN1 MMD KCNJ5 MMP11 ACOT11 DNAJA4 PDGFB GDPD2 PER2 SMC5 HTR4 BPI POPDC1 SLC38A4 CHKA DLK1 SH2B2 NLRC5 LPIN1 PRKCH PRG4 COL8A1 TBX3 PYCR1

Column: mmc3.xlsx-Sheet1-HPV-vs-MPV
Genes (98): PPWD1 ALPL MYL6 PRRG4 SOX18 IGLL1 TRMT44 PER2 MICAL1 SRXN1 PLXNB2 NPY2R FKBP5 DDIT4 ZMAT5 HIGD2A OXTR SLC39A8 GTF2H4 CPXM2 ARSJ POPDC3 AFF2 MYLK4 AQP3 SMC5 CDC20 COL2A1 PGM5 NUDT18 TRAF4 UFC1 PIN4 HBEGF THBS1 TPK1 RTN4RL2 MYBPC3 SPMAP2L GPR50 CDH5 CARD9 PER3 GPRIN1 GALNTL6 CKS1B RPL38 SLC6A7 UNC5A DACT2 DYNLT2 VIL1 GPR68 DENND2D GCHFR MT-ND6 BOLA3 SESN1 MIOX SNRPE THBS2 COL19A1 ATP5ME LAMC2 ARRDC2 NPTXR B3GNT9 HGH1 PALMD FMNL1 LPIN3 DBNL SERPINH1 HSPH1 SSTR2 HEXIM1 CCBE1 DGKK NPAS2 SEMA5B JCHAIN MIEN1 NDP CRTAC1 IL33R SSBP2 SINHCAF LRRC34 COL12A1 HERPUD1 RGS9 RPL3L EPB41L4A DNAI2 RAB24 TRIM28 LGR5 FBLN2
